Paper: PMC6025962
Gene lists read by software from the paper's tables and supplementary files (Rummagene). Names were converted to human gene symbols, whatever the organism studied; row order is not kept.

Column: elife-27157-fig9-data3.xlsx-Molecular_mechanisms_of_cancer-Symbol
Caption: signaling (e.g. IL-8, NF-kB), which may indicate early compensatory responses to stress (Figure 9C; **Figure 9—source data 3**)  Data used to generate Figure 9C (upregulated DEGs)
Genes (33): APC, ARHGEF11, ARHGEF17, ARHGEF2, ARHGEF5, BMPR2, CAMK2A, CAMK2D, CDKN1B, CDKN2C, CFLAR, CTNNA1, FNBP1, FYN, HIPK2, JAK3, LRP6, MAPK11, NF1, NFKBIE, PIK3C2B, PRKACB, PRKCA, PRKCE, PRKCH, PRKD3, RAP1B, RHOF, RHOJ, RRAS2, SMAD4, SMAD5, TGFBR2

Column: elife-27157-fig9-data3.xlsx-Phospholipase_C_signaling-Symbol
Caption: signaling (e.g. IL-8, NF-kB), which may indicate early compensatory responses to stress (Figure 9C; **Figure 9—source data 3**)  Data used to generate Figure 9C (upregulated DEGs)
Genes (25): AHNAK, ARHGEF11, ARHGEF17, ARHGEF2, ARHGEF5, BLNK, FNBP1, FYN, GNG11, GNG2, HDAC6, MPRIP, NFAT5, PLCG1, PLD3, PRKCA, PRKCE, PRKCH, PRKD3, RAP1B, RHOF, RHOJ, RRAS2, SYK, TGM2

Column: elife-27157-fig9-data3.xlsx-Thrombin_signaling-Symbol
Caption: signaling (e.g. IL-8, NF-kB), which may indicate early compensatory responses to stress (Figure 9C; **Figure 9—source data 3**)  Data used to generate Figure 9C (upregulated DEGs)
Genes (21): ARHGEF11, ARHGEF2, ARHGEF5, CAMK2A, CAMK2D, F2R, FNBP1, GNG11, GNG2, MAPK11, MPRIP, MYLK, PIK3C2B, PLCG1, PRKCA, PRKCE, PRKCH, PRKD3, RHOF, RHOJ, RRAS2

Column: elife-27157-fig9-data3.xlsx-Il-8_signaling-Symbol
Caption: signaling (e.g. IL-8, NF-kB), which may indicate early compensatory responses to stress (Figure 9C; **Figure 9—source data 3**)  Data used to generate Figure 9C (upregulated DEGs)
Genes (19): FLT4, FNBP1, GNG11, GNG2, ITGB3, ITGB5, KDR, MAP4K4, PIK3C2B, PLD3, PRKCA, PRKCE, PRKCH, PRKD3, PTK2B, RHOF, RHOJ, RRAS2, TEK

Column: elife-27157-fig9-data3.xlsx-NF-B_signaling-Symbol
Caption: signaling (e.g. IL-8, NF-kB), which may indicate early compensatory responses to stress (Figure 9C; **Figure 9—source data 3**)  Data used to generate Figure 9C (upregulated DEGs)
Genes (18): BMPR2, EIF2AK2, FGFR1, FGFR3, FLT4, KDR, MAP3K8, MAP4K4, MYD88, NFKBIE, PDGFRB, PELI1, PIK3C2B, PRKACB, RRAS2, SIGIRR, TGFBR2, TNFRSF1A

Column: elife-27157-fig9-data1.xlsx-2-fold_down-Symbol
Caption: as many genes were downregulated than upregulated when considering changes of >2-fold (Figure 9B; **Figure 9—source data 1**)  Data used to generate Figure 9B (DEGs > 2-fold)
Genes (62): ABCB4, ABCG4, ADD2, ALOX5, ANK1, AQP1, ATP1B2, ATP7B, CA1, CACNA1E, CCR2, CDH1, CELSR3, CLEC12A, COL5A1, CSRP3, CTSG, CXCL12, DNTT, ELANE, EPDR1, ERMAP, F13A1, FAR2, FCGR2A, GDF3, HMOX1, HPN, HVCN1, IGFBP7, IL33R, IL7R, KCNG1, KEL, KLF1, MEFV, MPO, MS4A2, MS4A3, MUC13, NRXN1, PAPSS2, PAQR9, PARM1, PF4, PKLR, PRG2, RAB44, RAB7B, RGS18, RHAG, SCIN, SLC22A23, SLC25A21, SLC38A5, SLC40A1, SLC45A3, SLPI, SPHK1, TLR7, TRIB2, TSPO2

Column: elife-27157-fig9-data1.xlsx-2-fold_up-Symbol
Caption: as many genes were downregulated than upregulated when considering changes of >2-fold (Figure 9B; **Figure 9—source data 1**)  Data used to generate Figure 9B (DEGs > 2-fold)
Genes (37): BCAM, CLU, CSF2RB, DLG2, ESAM, F11R, F5, FGD5, FGFR1, FHDC1, FHL1, GIMAP1-GIMAP5, HDX, IGSF10, IKZF4, IRF6, KDR, LAMB2, LDHD, LSR, MAGED1, PDE9A, PLEKHG1, PLEKHH1, PLXNA4, PLXNB1, PREX2, PROCR, RBFOX2, RHOJ, ROBO3, SEMA3D, SEMA7A, SORCS2, STARD9, TGM2, VASH2

Column: elife-27157-fig9-data2.xlsx-Mitochondrial_dysfunction-Symbol
Caption: related to mitochondrial and metabolic processes as well as protein degradation pathways (Figure 9C; **Figure 9—source data 2**)  Data used to generate Figure 9C (downregulated DEGs)
Genes (27): ACO2, ATP5F1A, ATP5F1B, ATP5PO, BACE1, BCL2, COX4I1, COX6A1, COXFA4, CYC1, GSR, HTRA2, MT-CYB, MT-ND1, MT-ND2, MT-ND5, NDUFA9, NDUFB5, NDUFB7, OGDH, PARK7, PRDX3, SDHD, TXN2, UQCR11, UQCRC1, UQCRQ

Column: elife-27157-fig9-data2.xlsx-Oxidative_phosphorylation-Symbol
Caption: related to mitochondrial and metabolic processes as well as protein degradation pathways (Figure 9C; **Figure 9—source data 2**)  Data used to generate Figure 9C (downregulated DEGs)
Genes (18): ATP5F1A, ATP5F1B, ATP5PO, COX4I1, COX6A1, COXFA4, CYC1, MT-CYB, MT-ND1, MT-ND2, MT-ND5, NDUFA9, NDUFB5, NDUFB7, SDHD, UQCR11, UQCRC1, UQCRQ

Column: elife-27157-fig9-data2.xlsx-Unfolded_protein_response-Symbol
Caption: related to mitochondrial and metabolic processes as well as protein degradation pathways (Figure 9C; **Figure 9—source data 2**)  Data used to generate Figure 9C (downregulated DEGs)
Genes (12): AMFR, BCL2, CALR, CANX, CEBPA, DNAJC3, HSP90B1, HSPA2, HSPA4, HSPA5, HSPA9, P4HB

Column: elife-27157-fig9-data2.xlsx-Protein_ubiquitination_pathway-Symbol
Caption: related to mitochondrial and metabolic processes as well as protein degradation pathways (Figure 9C; **Figure 9—source data 2**)  Data used to generate Figure 9C (downregulated DEGs)
Genes (24): AMFR, BAG1, CDC34, DNAJB11, DNAJC11, DNAJC2, DNAJC3, DNAJC8, HSP90AA1, HSP90B1, HSPA2, HSPA4, HSPA5, HSPA9, HSPD1, PSMA7, PSMD1, PSMD3, PSMD7, THOP1, UBC, UBE2M, USP24, USP5

Column: elife-27157-fig9-data2.xlsx-TCA_cycle_II-Symbol
Caption: related to mitochondrial and metabolic processes as well as protein degradation pathways (Figure 9C; **Figure 9—source data 2**)  Data used to generate Figure 9C (downregulated DEGs)
Genes (7): ACO2, CS, DLST, IDH3A, MDH2, OGDH, SDHD
